Paper: PMC9197063
Source: Rummagene, which extracts columns of genes from supplementary tables. Genes are given as human symbols even where the study used another organism, and not in the table's order.

Column: pone.0268454.s004.docx-0-Xanthoangelol_E_1
Caption: sennosides. Complete details of drug target genes corresponding to phytochemicals are listed in the **S4 Table**  Complete details of drug target genes corresponding to proposed phytochemicals used in network pharmacological analysis.(DOCX)  Click here for additional data file
Genes (166): ABCB1 ABCC1 ABCG2 ACHE ADORA1 ADORA2A ADORA3 AHR AKR1A1 AKR1B1 AKR1B10 AKR1C1 AKR1C2 AKR1C3 AKR1C4 AKT1 ALDH2 ALK ALOX12 ALOX15 ALOX5 AMY1A APP AR ARG1 AURKA AURKB AVPR2 AXL BACE1 BCHE CA1 CA12 CA13 CA14 CA2 CA3 CA4 CA5A CA5B CA6 CA7 CA9 CAMK2B CBR1 CD38 CDC25A CDK1 CDK2 CDK6 CES1 CES2 CFTR CHRM2 CHRNA7 CSNK2A1 CXCR1 CYP17A1 CYP19A1 CYP1B1 CYP2C19 CYP51A1 DAPK1 DNMT1 DRD4 DUSP3 EGFR ESR1 ESR2 ESRRA F10 F2 F3 FLT3 G6PD GLO1 GPR35 GRK6 GRM2 GRM5 GSK3B GUSB HMGCR HSD17B1 HSD17B2 HSP90AA1 IGF1R IMPDH1 IRAK4 KDM4E KDR KLK1 KLK2 MAOA MAOB MET MGMT MMP1 MMP12 MMP13 MMP2 MMP3 MMP7 MMP8 MMP9 MPO NEK2 NEK6 NOX4 NPC1L1 NR1H2 NR1H3 NR1I3 NTRK1 NUAK1 PARP1 PDPK1 PFKFB3 PGD PIK3R1 PIM1 PKN1 PLA2G10 PLA2G1B PLA2G5 PLG PLK1 POLB PRKACA PRKCA PRKCB PRKCH PTGER1 PTGER2 PTGS1 PTGS2 PTK2 PTPN1 PTPRS PYGL RORA RORC RXRA SERPINA6 SERPINE1 SHBG SLC28A2 SLC28A3 SLC29A1 SLC5A2 SLC6A2 SLC6A4 SRC SREBF2 SYK TAS2R31 TERT TNF TNKS TNKS2 TOP1 TTR TYR VDR XDH YARS1
